Paper: PMC3539950
Gene lists read by software from the paper's tables and supplementary files (Rummagene). Names were converted to human gene symbols, whatever the organism studied; row order is not kept.

Column: 1476-511X-11-137.nxml--GENE
Caption: genes related to hemostasis (Tables 1 and 2) and also ultimately lysophospholipid metabolism (Table **3**)  LPP1 related gene expression in human skeletal muscleGENE SUPPRESSED BY PHYSICAL INACTIVITYLPP1GENES NOT AFFECTED BY PHYSICAL INACTIVITYLPP2LPP38/8LPAPSGPP1SGPL1SPHK1AGPAT1AGPAT2AGPAT3AGPAT4LYPLA1LYPLA2EDG2EDG3EDG4EDG7EDG8P2Y9ROCK2
Genes (16): AGPAT1, AGPAT2, AGPAT3, AGPAT4, LPAR2, LPAR3, LPAR4, LYPLA1, LYPLA2, PLPP3, ROCK2, S1PR3, S1PR5, SGPL1, SGPP1, SPHK1
